Paper: PMC9570403
Source: Rummagene, which extracts columns of genes from supplementary tables. Genes are given as human symbols even where the study used another organism, and not in the table's order.

Column: ijms-23-11103.nxml--Unnamed_0
Caption: Technologies, Grand Island, NY, USA, as described previously [31,76]. Primer sequences are reported in **Table 1**  List of the primers used to assess the relative abundance of eCB-binding receptors and metabolic enzymesβ-ACTINGAPDHCB1CB2GPR55TRPV1NAPE-PLDFAAHDAGLαDAGLβMAGL
Genes (6): GAPDH FAAH GPR55 TRPV1 MGLL NAPEPLD
